Paper: PMC6219722
Source: Rummagene, which extracts columns of genes from supplementary tables. Genes are given as human symbols even where the study used another organism, and not in the table's order.

Column: JCB_201805071_TableS1.xlsx-MS-MS_results-Unnamed_4
Caption: Table S1 (Excel)
Genes (491): HDAC10, SDCBP, KRT18, TCP1, AGK, RNH1, RPL19, NAPA, SNRNP200, VIM, SGPL1, S100A9, PPP2R1A, IQGAP1, PHB2, SKP1, RPS3, ARL6IP4, GAPDH, LGALS3, KRTAP4-8, LYZ, SRRM2, SEC23B, EZR, TPI1, S100A8, POLDIP3, PRDX6, GALNT3, RCC2, KRTAP13-1, EFTUD2, SYNCRIP, KLK15, EIF5, RPL27A, SPINK5, PLCD1, PSIP1, EIF4A1, IPO7, ARG1, PSMB5, RPS2, TGM3, CASK, CLIC1, PRR9, S100A7, RPS12, MYO1C, RPS25, TOP1, CSTA, EIF3A, VDAC2, MAT2A, RAN, KRTAP1-3, MYH9, FABP4, ALOX12B, PLAA, BAG6, CCT5, SYCP1, CAT, G6PD, RPL3, CAPG, CST6, SLC25A1, BCLAF1, SPINK6, EIF2S1, GGCT, NOLC1, HAL, ESF1, RPL12, TXNDC5, HSPA6, EIF3L, SRSF5, PARP1, RACK1, RPS24, LNX2, LMNA, DDB1, FASN, LUC7L2, HSPA4, TAPBPL, RPS7, CALR, YWHAE, ENO1, RPL10, NEDD8, PFN1, NAF1, VCL, PDIA3, YWHAB, SFN, ILF3, NONO, RPL28, PRPF40A, RALGAPA2, HSPA4L, MAGI1, CKAP4, SSR4, GLTP, FABP5, CALML5, SERPINB13, HNRNPU, DLG2, PRMT5, ACSS2, RPL27, RPLP2, RPL9, KRTAP3-2, AP3B1, SPINK7, FAS, RP1L1, AHCY, P4HB, STT3A, NUCLEOLIN, PTPA, FRG1, RPSA, ATP5F1B, XRCC6, RPL37A, VDAC1, AZGP1, SNRPD3, RPL22, ABLIM1, SEC24C, EIF3M, TJP2, MYOF, PIP, PUF60, TARS1, HDGFL2, RPS19, SERPINB7, RPS14, LARS1, RRM1, AIMP1, SUPT16H, EIF2S2, CHLSN, HSPB1, LARP1, RPS13, HSPH1, DMD, PA2G4, EIF3B, LAP3, THRAP3, SERPINB12, HMGB2, RPL10A, SNRPE, HSD17B4, MTDH, NSF, ACLY, ABCF1, GSTP1, UBA1, EDEM3, EIF5B, RPS9, FES, TMPO, SEC24B, TMEM94, PPL, S100A16, HNRNPDL, ZG16B, ACTN4, SF3B3, PTX3, EEF1D, HSPA9, ABLIM2, KRTAP1-1, FARSB, RPL6, SELENBP1, EIF3G, HSPD1, DUSP14, PABPC1, EWSR1, LDHB, PRSS3, CCT3, POF1B, UBTF, EXPH5, CRABP2, CALML3, RPL13, AHNAK, VPS35, RPL38, VCP, EPRS1, TUBB, TXN, A2ML1, RPL21, RPS21, EIF6, FLNB, KRTAP20-2, MDH2, MYBBP1A, EEF2, SNX27, RALGAPB, ZNF622, RPL5, RPN1, BLMH, KRTAP3-3, DHX15, EEF1G, DSP, SSRP1, CKB, DSC1, RPS11, PSMA4, PPIA, DPM1, LETM1, CASP14, MPP3, RTF1, ALDOC, LGALS3BP, RNPEP, PSMB1, MYO1B, RPS20, DDX21, CAP1, DARS1, RPL35, SRSF2, RPL35A, PTPN13, PSMA6, CAPRIN1, RPS15A, HNRNPC, PKP2, PALS1, JUP, MPP7, FBXO3, TUFM, KRT2, RPS18, NSUN2, CCDC47, SERBP1, ATP5F1A, EPB41L5, S100A11, CFL1, RUVBL1, TFRC, DNAJC10, DEK, DLG1, RPL23, ECM1, KRTAP11-1, ARF4, RPS16, YWHAZ, DSG1, ILF2, SRP9, PTBP1, CFAP54, RARS1, RPL15, PDIA6, PGK1, GCN1, RPL17, ALYREF, TCOF1, KLK14, MVP, RPL8, DDX17, PRMT1, KRTAP13-2, CLTC, RPS8, SERPINB3, ARHGDIA, RBM25, HSPA5, TRIM28, PGAM1, GPI, PHGDH, MAGI3, CANX, HNRNPK, GTF2F1, LDHA, PLP2, PATJ, EIF3E, G3BP1, H1-5, PLEC, FLNA, RUVBL2, KPNA2, PITHD1, KARS1, DRG1, HSPA1L, LGALS7, LRRC59, SPEG, ENAH, HSPA8, RPL30, PROSER2, UPF1, YWHAQ, DCD, KIF26A, CAPN1, HDAC6, HSP90B1, PHLDB2, RPL7A, NAGK, RPS3A, SNTB1, SLC25A5, ZRANB2, SERPINB5, RBM39, IDE, GNL3, DSC3, QSOX1, SERPINB8, TUBA4A, PSMB3, TKT, RPS6, SBSN, PDIA4, KRTAP1-5, DDX41, LRRC15, JCHAIN, RPL7, RPL24, DDX1, MTPAP, HSPA2, EPPK1, TALDO1, PDCD6IP, SRP14, LIN7C, SFPQ, UTRN, HSP90AA1, CCT6A, CTNNAL1, RAB7A, S100A14, YARS1, GANAB, TPD52, DDX5, RPS17, DTNB, TBL2, PKM, CDSN, HNRNPM, KLHL22, DSC2, ALDOA, KRTAP13-4, DSG4, CRYAB, HACD3, SERPINH1, CCT8, HSP90AB1, DLAT, PRDX2, SNTB2, CSTB, RPL4, MMUT, RPL18, RPL23A, GDI2, KRTAP4-7, SUB1, RPL11, PSMD3, MAP4K4, SRSF1, DMBT1, KRTAP4-2, CCT7, KPRP, RPS5, STAU1, IARS1, FUS, IPO5, TXNL1, PPA1, SERPINB2, PRKDC, RPL29, ASS1, GEMIN5, TUBA1B, H4C1, RPL31, PIGR, COL11A2, PKP3, ARGLU1, CCT4, NCCRP1, ARHGEF26, PEBP1, CAPZA1, PCBP1, RPL18A, PRDX1, RPL22L1, PKP1, KPNB1, TJP1, ANXA1, PRPF19, LTF, YOD1, EIF3F, YBX1, LNX1, HBA1, SEC24A, PPIB, PSMB6, RPS28, PABPC4, GGH, TGM1, GSDMA, RPL14, MCM5, U2AF2, LSG1
